Paper: PMC12094688
Source: Rummagene, which extracts columns of genes from supplementary tables. Genes are given as human symbols even where the study used another organism, and not in the table's order.

Column: mmc1.pdf-0-Antigen; mmc3.pdf-16-Antigen
Genes (11): CD14 CD177 CD24 CD34 CLEC12A CSF1R CX3CR1 FOLR2 MRC1 PTPRC SLAMF7

Column: mmc2.xlsx-Related_to_STAR_methods-Antigen
Genes (82): BST2 BTLA CCR3 CCR5 CCR6 CD14 CD163 CD19 CD2 CD200 CD200R1 CD22 CD226 CD24 CD27 CD274 CD300LG CD34 CD36 CD38 CD4 CD48 CD5 CD55 CD63 CD68 CD69 CD83 CD86 CD9 CD93 CLEC12A CSF1R CX3CR1 CXCR4 DLL1 DPP4 ENPP1 ENTPD1 ESAM FCER2 FCGR1A FUT4 GABRB3 HAVCR2 ICAM1 ICAM2 ICOS IL4R IL7R IRF4 ITGA1 ITGA2B ITGA6 ITGAE ITGB1 JAML KIT KLRG1 KLRK1 LAG3 LAMP1 MADCAM1 NCR1 NRP1 NT5E P2RY12 PDCD1 PECAM1 SELL SLAMF1 SPN TFRC TIGIT TNFRSF14 TNFRSF18 TNFRSF25 TNFRSF4 TNFRSF9 TNFSF9 VCAM1 XCR1
